Paper: PMC11209175
Gene lists read by software from the paper's tables and supplementary files (Rummagene). Names were converted to human gene symbols, whatever the organism studied; row order is not kept.

Column: jamacardiol-e241528.nxml-Table_2-Gene; jamacardiol-e241528-s002.xlsx-eTable_11-Gene_Mask; jamacardiol-e241528-s002.xlsx-eTable_11-Ensembl_ID; jamacardiol-e241528-s002.xlsx-eTable_14-GENE
Genes (6): C10orf71, CTNNA3, KDM5B, PKP2, RPL3L, TTN
